Paper: PMC8012500
Source: Rummagene, which extracts columns of genes from supplementary tables. Genes are given as human symbols even where the study used another organism, and not in the table's order.

Column: fnagi-13-646901.nxml--Gene_locus
Caption: polymorphisms with measurable changes in components of body fluids and brain imaging in AD (**Table 6**)  Genes associated with biomarker levels for AD, according to their GO functionMetabolic processABCA7APOC1APOECLUPICALMVLDLRManually annotated genes in metabolic processEPC2F5GCFC2GLIS3SUCLG2Cellular processANK3CCL4CCR2CCRL2GLI3HDAC9IL6RMEF2CMTUS1PTK2BRBFOX1SERPINB1Manually annotated genes in cellular processARHGAP24BCAMBZW2CDK5RAP2CLUAP1IL1RAPMMP3SPI1Biological regulationCD1ACR1NECTIN2Manually annotated genes in biological regulationATP6V1HCASS4CD33LocalizationACEGRIN2BSORL1Manually annotated genes in localizationTOMM40Neurological system processBCHEMAPTManually annotated genes in neurological system processECRG4No known functionCCDC134FRA10AC1LUZP2MS4A6APPP4R3AZCWPW1ZNF804B
Genes (51): ABCA7 ACE ANK3 APOC1 APOE ARHGAP24 ATP6V1H BCAM BCHE BZW2 CASS4 CCDC134 CCL4 CCR2 CCRL2 CD1A CD33 CDK5RAP2 CLU CR1 ECRG4 EPC2 F5 FRA10AC1 GCFC2 GLI3 GLIS3 GRIN2B HDAC9 IFT38 IL1RAP IL6R LUZP2 MAPT MEF2C MMP3 MS4A6A MTUS1 NECTIN2 PICALM PPP4R3A PTK2B RBFOX1 SERPINB1 SORL1 SPI1 SUCLG2 TOMM40 VLDLR ZCWPW1 ZNF804B

Column: Table_1.DOCX-2-GENE_LOCUS
Caption: List of enriched GO biological processes in AD biomarker gene set  Click here for additional data file
Genes (43): ABCA7 ACE ADAM10 APH1B APOC1 APOE ATP8B4 BIN1 CASS4 CD2AP CD33 CELF1 CLDN18 COBL CR1 CRY2 EPHA1 FRMD4A HBEGF IL34 IL6R INPP5D MEF2C MS4A2 OSBPL6 PDCL3 PICALM PLCG2 PLEKHA1 PTK2B RAB20 SERPINB1 SLC10A2 SLC24A4 SLC9A7 SORL1 SPI1 SPPL2A TNK1 TP53INP1 TREM2 VPS13C VSNL1

Column: Table_1.DOCX-3-GENE_LOCUS
Caption: List of enriched GO biological processes in AD biomarker gene set  Click here for additional data file
Genes (25): ABCA7 ACE ANK3 APOC1 BCHE CCL4 CCR2 CCRL2 CD1A CLU CR1 GLI3 GRIN2B HDAC9 IL6R MAPT MEF2C MTUS1 NECTIN2 PICALM PTK2B RBFOX1 SERPINB1 SORL1 VLDLR
